Paper: PMC13708022
Source: Rummagene, which extracts columns of genes from supplementary tables. Genes are given as human symbols even where the study used another organism, and not in the table's order.

Column: v1.xml-Table_1-Molecular_Target_Pathway
Genes (5): STAT3, EGFR, ALK, ERBB2, KRAS
